Paper: PMC8343164 (part 2 of 6)
Gene lists read by software from the paper's tables and supplementary files (Rummagene). Names were converted to human gene symbols, whatever the organism studied; row order is not kept.

Column: mmc13.xlsx-12_PCW-gene
Caption: Multimedia component 13
Genes (1695): A2M A4GALT ABCA8 ABHD11 ABI3BP ABL2 ABLIM1 ABRACL ACKR3 ACKR4 ACP5 ACSL1 ACTA2 ACTG1 ACTG2 ACYP1 ADAM10 ADAMTS1 ADAMTS18 ADAMTS5 ADAMTS6 ADAMTSL4 ADD3 ADGRF1 ADGRG1 ADGRG6 ADGRL4 ADGRV1 ADIRF ADM ADRB2 AFAP1L1 AGR2 AGR3 AGRN AHSP AIF1 AIF1L AIG1 AIPL1 AJAP1 AKAP12 AKR1C1 AKR1C2 ALAS2 ALCAM ALDH1A1 ALDH1A3 ALDH3A1 ALDH7A1 ALOX5 ALOX5AP ALPL ALX1 ANGPT1 ANGPT2 ANGPTL1 ANK1 ANK2 ANK3 ANKH ANKRD29 ANLN ANO1 ANP32E ANXA1 ANXA3 AP1M2 AP1S2 APCDD1 APLNR APLP2 APOBEC3A APOC1 APOD APOE APOLD1 AQP3 AQP5 AR ARC ARFGEF3 ARHGAP11A ARHGAP18 ARHGDIB ARID5A ARIH1 ARL4A ARL4C ARL4D ARL5A ARL6IP1 ARPC1B ARPP21 ARRDC1 ASAH1 ASF1B ASPA ASPG ASPM ASPN ASS1 ATAD2 ATAD5 ATF3 ATL2 ATP12A ATP1A1 ATP1A2 ATP1B1 ATP1B3 ATP5MC2 ATP6V1B1 ATP6V1C2 AURKA AURKB B2M B3GNT3 B3GNT5 B4GALT5 BAALC BAG1 BAIAP2 BAMBI BARX2 BBC3 BBLN BBOX1 BCAM BCAN BCAS1 BCAS3 BCHE BCL2A1 BCL2L13 BCL3 BCL6 BDNF BEX1 BEX2 BHLHE40 BICDL2 BIK BIN2 BIRC5 BIRC7 BLVRB BMP4 BMP5 BMP7 BNC2 BNIPL BPGM BRCA2 BSPRY BST1 BST2 BTF3 BTG1 BTG2 BTG3 BUB1 BUB1B C11orf96 C19orf33 C1GALT1 C1QA C1QB C1QC C1QL1 C1QTNF3 C1QTNF4 C1orf105 C1orf115 C1orf116 C1orf54 C1orf56 C2 C21orf58 C2CD4B C3 C5AR1 C6orf132 C8orf34 CA12 CA14 CA2 CA3 CAB39L CACNA1A CACNB4 CADM1 CADM2 CADM3 CALM2 CAMK2N1 CAPG CAPNS2 CAPS CARD16 CASP4 CAST CAV1 CAV2 CAVIN2 CBLB CBLN2 CBX6 CCDC102B CCDC18 CCDC3 CCDC34 CCDC68 CCDC80 CCK CCL2 CCL28 CCL3 CCL3L1 CCL4 CCL4L2 CCN1 CCN2 CCNA2 CCNB1 CCNB2 CCND1 CCNE2 CD14 CD151 CD24 CD36 CD4 CD44 CD53 CD55 CD68 CD74 CD82 CD83 CD9 CD93 CDC20 CDC25B CDC45 CDC6 CDCA2 CDCA3 CDCA4 CDCA5 CDCA8 CDH1 CDH13 CDH19 CDH2 CDH3 CDH5 CDK1 CDKN1A CDKN1C CDKN2B CDKN2C CDKN2D CDKN3 CDS1 CDT1 CEACAM6 CEBPB CEBPD CELF2 CELSR1 CENPA CENPE CENPF CENPH CENPK CENPM CENPN CENPU CENPW CEP152 CEP55 CEP72 CEP78 CES1 CFB CFD CFH CFI CFLAR CGN CHCHD6 CHD7 CHEK1 CHI3L1 CHRM3 CHST1 CIB1 CIP2A CIT CITED4 CKAP2 CKAP2L CKAP5 CKB CKS1B CKS2 CLCF1 CLDN3 CLDN4 CLDN5 CLDN6 CLDN7 CLEC14A CLEC2B CLEC3B CLIC1 CLIC3 CLIC6 CLSPN CLSTN2 CLU CMTM8 CNFN CNKSR3 CNMD CNN1 CNTFR CNTN1 CNTN2 CNTNAP3B CNTNAP4 COBL COL15A1 COL17A1 COL18A1 COL20A1 COL21A1 COL26A1 COL3A1 COL4A1 COL4A2 COL4A3 COL4A4 COL4A5 COL4A6 COL6A6 COL7A1 COL8A1 COL8A2 COL9A1 COL9A2 COL9A3 COMT COMTD1 CORO1A COTL1 COX14 COX7C COXFA4L2 COXFA4L3 CP CPAMD8 CPEB4 CPM CPVL CRABP1 CRACR2B CRB2 CRB3 CREB5 CREM CRIM1 CRIP1 CRIP2 CRISPLD2 CRLF1 CRMP1 CRYAB CRYBG1 CRYGD CRYL1 CSF1 CSF1R CSGALNACT1 CSRNP1 CSRP2 CTHRC1 CTSB CTSC CTSL CTSS CTSV CTXN1 CXADR CXCL1 CXCL12 CXCL14 CXCL16 CXCL17 CXCL2 CXCL3 CXCL8 CXCR4 CXXC5 CYB5A CYB5D1 CYBB CYCS CYP1A2 CYP1B1 CYP26A1 CYP26B1 CYP2F1 CYP2W1 CYP4B1 CYRIA CYSTM1 CYTL1 DACH1 DAPK1 DAPL1 DAPP1 DBF4 DCDC1 DCLK1 DCT DCX DCXR DDIT4 DDR1 DDT DEFB1 DEGS2 DEK DEPDC1 DEPP1 DES DHCR24 DHFR DHRS3 DIAPH3 DKK3 DLGAP5 DLK1 DLK2 DLL4 DMKN DMRTA2 DNAJB1 DOCK8 DPT DPYSL3 DSC2 DSC3 DSG1 DSG2 DSP DST DTL DTX4 DTYMK DUSP1 DUSP14 DUSP2 DUSP4 DUSP5 DUSP6 DUT DYNC1I1 E2F1 E2F7 E2F8 EBF1 ECHDC2 ECM1 ECRG4 ECSCR ECT2 EDN1 EDN2 EDNRB EEF1A2 EFEMP1 EFHD1 EFHD2 EFNA1 EFNB2 EGFL6 EGFL7 EGFLAM EGFR EGLN3 EGR1 EGR2 EGR3 EHF ELAVL4 ELF3 ELL2 ELN ELP4 EMC9 EMID1 EMP1 EMP2 EMX2 ENC1 ENG ENO1 ENPP1 ENPP4 ENTPD1 EPAS1 EPB41L4B EPCAM EPHA2 EPHB1 EPHB6 EPHX1 EPPK1 EPS8L1 EPS8L2 EPSTI1 ERBB3 ERG ERICH5 ERRFI1 ESAM ESCO2 ETHE1 ETS2 EVPL EXPH5 EZH2 EZR F10 F11R F13A1 F3 FABP3 FABP5 FABP7 FAM110A FAM111A FAM111B FAM171B FAM181B FAM20A FAM241A FAM3D FAM43A FANCI FAT3 FAT4 FAU FBLN1 FBLN2 FBN1 FBXO32 FBXO5 FCER1G FCGBP FCGR2A FCGR3A FEN1 FGD6 FGF10 FGF18 FGF2 FGF7 FGF9 FGFBP1 FGFR3 FGL2 FHL1 FHL2 FIGN FILIP1 FILIP1L FKBP1B FKBP5 FLNB FLRT3 FLT1 FLT4 FMN1 FMNL1 FMO1 FOLR2 FOS FOSB FOSL2 FOXA1 FOXC1 FOXD3 FOXF2 FOXL2 FOXM1 FOXP1 FRAS1 FRMD4B FRZB FST FSTL1 FTH1 FXYD1 FXYD3 FYB1 FZD10 G0S2 GABRP GADD45A GADD45B GADD45G GALNT16 GALNT3 GAP43 GAPDH GAS2L3 GASK1B GATA2 GBP1 GBP2 GBP3 GCHFR GCNT2 GCSH GDF10 GDF15 GEM GFRA1 GFRA2 GFRA3 GGH GGT6 GIMAP1 GIMAP4 GINS2 GJB2 GJB3 GJB6 GLIPR1 GLIS3 GLRX GMDS GMFG GMNN GMPR GNG3 GNG4 GOLM1 GPC3 GPC4 GPM6B GPNMB GPR143 GPR160 GPR183 GPR34 GPR87 GPRC5A GPRC5B GPRC5C GPRIN3 GREM2 GRHL1 GRHL2 GRHL3 GRIA4 GRID2 GRP GSN GTSE1 GUCY1A1 GULP1 GYPA GYPB H1-1 H1-2 H1-3 H1-4 H1-5 H2AC20 H2AC25 H2AJ H2AX H2AZ1 H2AZ2 H3-3B H4C3 HAPLN1 HAS2 HBA1 HBA2 HBB HBEGF HBG1 HBG2 HBM HBQ1 HBZ HCAR2 HCLS1 HCST HDHD3 HEBP2 HEG1 HELLS HEMGN HES1 HES2 HES4 HES5 HES6 HEY1 HIF3A HINT1 HJURP HLA-B HLA-C HLA-DMA HLA-DMB HLA-DPA1 HLA-DPB1 HLA-DRA HLA-DRB1 HLA-DRB5 HLA-E HMGA1 HMGB1 HMGB2 HMGB3 HMGCS1 HMGN2 HMGN3 HMMR HMX1 HOPX HPGD HPGDS HS3ST6 HS6ST1 HSBP1L1 HSD17B11 HSPA1A HSPA1B HSPA6 HSPB1 HSPB2 HSPB6 HSPB8 HSPE1 HSPG2 HTRA1 HTRA3 ICAM1 ICAM2 ICAM4 ID1 ID2 ID3 ID4 IER2 IER3 IFI27 IFT22 IGF1 IGFBP3 IGFBP4 IGFBP5 IGFBP6 IGFBP7 IGSF3 IKZF2 IL11RA IL1A IL1B IL1R1 IL1RAP IL1RN IL32 IL6 INA INHBA INSC INSIG1 INSR IQGAP2 IQGAP3 IRAG1 IRF1 IRF6 IRF8 ISG15 ISYNA1 ITGA1 ITGA6 ITGA8 ITGB2 ITGB3BP ITGBL1 ITIH5 ITM2A ITPKC ITPR2 IVL IVNS1ABP JAG1 JAG2 JAM2 JCAD JPT1 JUN JUNB JUND JUP KANK3 KCNG1 KCNH5 KCNIP1 KCNIP4 KCNJ2 KCNMB1 KCTD12 KCTD16 KDM6B KHDRBS2 KIAA0040 KIAA1217 KIAA1671 KIF11 KIF14 KIF15 KIF18A KIF20A KIF20B KIF21A KIF22 KIF23 KIF2C KIF4A KIF5C KIFC1 KIT KLC3 KLF10 KLF2 KLF4 KLF5 KLF6 KLF9 KLHL14 KNL1 KNSTRN KPNA2 KREMEN2 KRT12 KRT13 KRT14 KRT15 KRT17 KRT18 KRT19 KRT23 KRT4 KRT5 KRT7 KRT78 KRT8 KRT80 KRTCAP3 KTN1 L1CAM LAD1 LAMA3 LAMA4 LAMA5 LAMB3 LAMB4 LAMC2 LAMP5 LAPTM5 LCN2 LCP1 LEPR LGALS3 LGALS3BP LGALS7B LGALS9 LGMN LGR4 LHX2 LIFR LIPH LITAF LLGL2 LMNA LMNB1 LMNB2 LMO2 LMO3 LMO4 LMO7 LMOD1 LOXL1 LRATD1 LRATD2 LRP2 LRRFIP1 LSP1 LSR LST1 LTBP1 LTBP2 LTBP4 LUZP2 LXN LY6E LY6H LY86 LY96 LYL1 LYN LYPD1 LYPD2 LYPD3 LYVE1 LZTS1 MAB21L1 MAB21L4 MACC1 MAD2L1 MAF MAFB MAFF MAGI3 MAL MAL2 MALL MAN1A1 MAP1B MAP3K8 MAP7 MARVELD3 MB MBP MCAM MCL1 MCM10 MCM3 MCM4 MCM5 MCM7 MDK MECOM MEIS1 MEIS2 MELK MESP1 MET METRN METRNL MFAP4 MFAP5 MGARP MGAT4C MGP MGST1 MGST2 MIA MIDN MIS18BP1 MISP MITF MKI67 MKNK2 MLANA MLF1 MLPH MMP15 MMP7 MMRN2 MND1 MOXD1 MPZ MPZL2 MRAP2 MRPL14 MRPS6 MS4A4A MS4A6A MS4A7 MSLN MSX1 MT-CO2 MT1E MT1X MT2A MUC1 MUC15 MUC16 MUC20 MUC4 MXD3 MXRA8 MYADM MYBL2 MYC MYH10 MYH11 MYH14 MYL11 MYL4 MYL9 MYLIP MYLK MYO5A MYO5B MYO5C MYOCD MZT1 NACA NALF1 NAMPT NAP1L1 NAV2 NAXE NBEAL2 NBL1 NCAM1 NCAM2 NCAPD2 NCAPG NCAPG2 NCAPH NCCRP1 NCF4 NCOA7 NDC80 NDNF NDRG1 NDRG2 NEB NECTIN1 NECTIN2 NECTIN4 NEDD4L NEK2 NELL2 NET1 NFE2L2 NFIL3 NFKB1 NFKBIA NFKBID NFKBIZ NGFR NHERF1 NHSL3 NIFK NINJ1 NKAIN4 NKD1 NMU NNAT NOTCH1 NOTCH3 NOTCH4 NOVA1 NPDC1 NPNT NPR3 NPY NQO1 NR2F1 NR2F2 NR4A1 NR4A2 NR4A3 NRARP NRN1 NRP2 NRXN1 NSG1 NTN1 NTN4 NTRK2 NTS NUCKS1 NUDT14 NUDT4 NUF2 NUSAP1 OBSL1 OCIAD2 OCLN ODC1 OLFM1 OLFML2A OLFML2B OMD ORC6 OSR2 OTUD1 OVOL1 P3H2 PAFAH1B3 PAM PAMR1 PARD6B PARM1 PAWR PAX3 PAX6 PBK PBXIP1 PCDH10 PCDH12 PCDH17 PCDH7 PCDH9 PCLAF PCNA PCP4 PCSK1N PCSK2 PDE2A PDGFA PDGFB PDGFRL PDLIM1 PDLIM3 PDLIM4 PDLIM5 PDPN PECAM1 PEG10 PENK PERP PFKP PGM2L1 PGM5 PHACTR1 PHACTR2 PHACTR3 PHLDA1 PHLDA2 PI16 PID1 PIEZO2 PIK3IP1 PIK3R1 PIM1 PIM3 PIMREG PIP5K1B PIR PITX1 PITX2 PKMYT1 PKP1 PKP3 PLA2G2A PLAAT3 PLAAT4 PLAC9 PLAGL1 PLAT PLAU PLAUR PLCB4 PLCG2 PLD4 PLEK PLEKHA5 PLEKHN1 PLK1 PLK2 PLP1 PLP2 PLPP2 PLPP3 PLTP PLVAP PLXDC1 PLXDC2 PLXNB1 PLXNB2 PLXNC1 PLXND1 PMAIP1 PMEL PMEPA1 PNKD PNP PNPLA2 POC1A PODXL POLR2J3 PON2 POSTN POU2F2 POU6F2 PPDPF PPIF PPL PPP1R12B PPP1R13L PPP1R15A PRC1 PRDM1 PRDM6 PRKCH PROCR PROX1 PRR11 PRRG4 PRSS22 PRSS8 PSAT1 PSCA PSMB8 PSMB9 PSME1 PSRC1 PTGDS PTGER2 PTGES PTGS2 PTMA PTMS PTN PTP4A2 PTPN13 PTPRE PTPRF PTPRU PTPRZ1 PTTG1 PTX3 PYGL RAB11FIP1 RAB13 RAB25 RAB27B RAB38 RACGAP1 RAD51AP1 RAMP2 RAMP3 RAP2B RAPGEF5 RARB RARRES1 RARRES2 RASEF RASGEF1B RASGEF1C RASGRP3 RASL11B RASSF4 RASSF7 RBM38 RBM47 RBP1 RBP4 RBP7 RBPMS RCAN1 RCVRN RDH10 REL RELN RERG RETREG1 RGCC RGS1 RGS16 RGS20 RGS5 RHEB RHOB RHOV RIC3 RIPK4 RMI2 RNASE1 RNASE6 RND1 RND3 RNF17 ROBO4 RPL11 RPL12 RPL18 RPL26 RPL29 RPL34 RPL36AL RPL41 RPL5 RPL7A RPL8 RPS10 RPS12 RPS15A RPS19 RPS23 RPS27A RPS28 RPS3 RPS4X RPS4Y1 RPS5 RPSA RRAD RRM1 RRM2 RSPO1 RSPO2 RSPO3 RSPO4 RTKN2 RTN1 RXRG S100A10 S100A11 S100A13 S100A14 S100A16 S100A2 S100A4 S100A6 S100A8 S100A9 S100B S100P S1PR1 SAC3D1 SACK1A SACK1D SAMD11 SAMHD1 SAMSN1 SAPCD2 SAT1 SATB1 SCARA3 SCARA5 SCCPDH SCEL SCG3 SCG5 SCGB2A1 SCGB3A1 SCN7A SCN9A SCNN1A SCRG1 SCX SDC1 SDC4 SELENOP SEMA3C SEMA3D SEMA3E SERINC2 SERPINB2 SERPINB5 SERPINB9 SERPINE1 SERPINE2 SERPINI1 SERTAD1 SEZ6L2 SFN SFRP1 SFRP2 SFRP4 SGCG SGK1 SGO1 SGO2 SH2D3C SH3GLB2 SH3YL1 SHCBP1 SHTN1 SINHCAF SIVA1 SIX1 SIX3 SKA3 SLC12A2 SLC15A3 SLC18A2 SLC24A5 SLC25A37 SLC25A5 SLC2A1 SLC2A3 SLC34A2 SLC35F1 SLC38A11 SLC38A2 SLC3A2 SLC40A1 SLC43A2 SLC45A2 SLC4A1 SLC4A11 SLC5A3 SLC6A14 SLC6A15 SLC7A11 SLC7A2 SLC7A5 SLC7A8 SLC8A1 SLCO3A1 SLFN5 SLIT3 SLITRK2 SLITRK6 SLMAP SLPI SMAGP SMC2 SMC4 SMIM22 SMIM5 SMOC1 SNCA SNCG SOCS1 SOCS2 SOCS3 SOD2 SOD3 SORBS1 SORBS2 SORCS3 SORT1 SOX10 SOX11 SOX15 SOX18 SOX2 SOX4 SOX5 SOX6 SOX7 SOX9 SPAG5 SPARCL1 SPC24 SPC25 SPDL1 SPINT1 SPINT2 SPNS2 SPOCK1 SPOCK3 SPON2 SPP1 SPRR1B SPRR3 SPRY1 SQSTM1 SRGAP1 SRGN SSX2IP ST14 ST3GAL4 ST6GALNAC1 STAB1 STAP2 STARD10 STC1 STC2 STEAP4 STING1 STK32A STMN1 STMN2 STON2 STRA6 STX11 STXBP2 STXBP6 SUCO SULT1E1 SULT2B1 SUN2 SVBP SVIP SYK SYNE2 SYNGR2 SYNPO2 SYT1 SYT4 SYT8 SYTL1 SYTL2 TAC1 TACC2 TACC3 TACSTD2 TAF10 TAGLN TAGLN2 TAGLN3 TAPBP TBX2 TC2N TCEAL2 TCF19 TCF7L1 TCIM TEK TENM1 TES TESC TFAP2A TFAP2B TFAP2C TFF3 TFPI TFPI2 TGFB2 TGFBR2 TGFBR3 TGM2 THBD THBS4 TIAM1 TIE1 TIMP1 TIMP3 TINAGL1 TINCR TIPARP TJP3 TK1 TKT TLCD3B TLE4 TM4SF1 TM4SF18 TM7SF2 TMC4 TMC5 TMC6 TMCC2 TMEM100 TMEM123 TMEM160 TMEM176A TMEM176B TMEM184A TMEM37 TMEM40 TMEM54 TMEM88 TMOD1 TMPO TMPRSS13 TMPRSS2 TMPRSS4 TMSB15A TMSB4X TMTC2 TNC TNF TNFAIP3 TNFAIP6 TNFAIP8 TNFRSF12A TNFRSF14 TNFRSF1B TNFRSF21 TNFSF10 TNFSF15 TNNC1 TNNC2 TNNT2 TNNT3 TNXB TOM1L1 TOP2A TP63 TPD52 TPD52L1 TPM1 TPM2 TPPP3 TPX2 TRADD TRAF4 TRAPPC6A TRIB1 TRIM16 TRIM29 TRIM36 TRIP13 TROAP TRPM1 TRPM3 TSHZ2 TSPAN1 TSPAN12 TSPAN18 TSPAN6 TSTD1 TTC9 TTK TTR TTYH1 TUBA1A TUBA1B TUBA1C TUBA4A TUBB TUBB4B TUBB6 TXNIP TYMP TYMS TYR TYROBP TYRP1 UACA UBALD2 UBE2C UBE2S UBE2T UBR4 UCHL1 UCP2 UGCG UNC93B1 UPK1B UPK2 UPK3B UPP1 USP53 UTRN VAMP5 VAMP8 VEGFD VGLL1 VIT VMP1 VSIG2 VSIG4 VSIR VSNL1 VTCN1 VWA1 VWF WAS WDR76 WEE1 WFDC2 WIF1 WNK2 WNT10A WNT2B WNT3 WNT4 WNT6 WNT7B WWC1 XAGE2 XBP1 XKR4 YBX3 ZBTB20 ZC3H12A ZDHHC12 ZDHHC14 ZFHX4 ZFP36 ZFP36L1 ZFP36L2 ZNF267 ZNF385D ZNF503 ZNF536 ZNF703 ZNF750 ZP4 ZWINT

Column: mmc13.xlsx-13-14_PCW-Unnamed_0
Caption: Multimedia component 13
Genes (1686): A2M A4GALT ABCA8 ABCB1 ABCC9 ABCG1 ABCG2 ABI3 ABI3BP ABLIM1 ABRACL ACAN ACE ACKR3 ACKR4 ACP5 ACSL1 ACTA2 ACTC1 ACTG2 ACYP1 ADAM12 ADAM15 ADAMTS1 ADAMTSL4 ADGRF1 ADGRF5 ADGRG1 ADGRG6 ADGRL4 ADIRF ADM ADRA2A ADRB2 AFAP1L1 AGR2 AGR3 AGRN AHSP AIF1 AIG1 AIPL1 AKAP1 AKAP12 ALAS2 ALCAM ALDH1A1 ALDH1A2 ALDH1A3 ALDH3A1 ALDH7A1 ALOX5 ALOX5AP ALPL ALX1 AMER2 ANGPT1 ANGPTL1 ANGPTL4 ANK2 ANKH ANKRD29 ANLN ANXA1 ANXA11 ANXA2R ANXA3 AP1M2 AP1S2 APLN APLNR APOA1 APOBEC3A APOC1 APOD APOE APOLD1 AQP1 AQP11 AQP12A AQP3 AQP5 ARC AREG ARHGAP11A ARHGAP15 ARHGAP18 ARHGAP30 ARHGAP9 ARHGDIB ARHGEF15 ARK2C ARL4A ARL4C ARL4D ARL6IP1 ARPC1B ARRDC1 ART3 ASAH1 ASCL2 ASF1B ASPA ASPG ASPM ASPN ASS1 ATAD2 ATF3 ATP12A ATP1A3 ATP1B1 ATP1B2 ATP1B3 ATP5MC2 AURKA AURKB AVPI1 B3GNT3 B4GALT5 BAG1 BAIAP2 BAMBI BARX2 BBLN BBOX1 BCAM BCAN BCAS1 BCHE BCL11A BCL6B BDNF BEX1 BEX2 BEX3 BHLHE40 BICDL2 BIK BIRC5 BIRC7 BLNK BLVRB BMP4 BMP5 BMP7 BNC2 BNIP3 BNIPL BPGM BST2 BTF3 BTG2 BUB1 BUB1B C11orf96 C19orf33 C1GALT1 C1QA C1QB C1QC C1QL1 C1QTNF3 C1orf105 C1orf115 C1orf116 C1orf54 C2 C21orf58 C2CD4B C3 C3AR1 C5AR1 C6orf132 CA10 CA12 CA14 CA2 CA3 CACNB4 CADM1 CADM2 CALCRL CALM2 CAMK2N1 CAPG CAPNS2 CAPS CARD16 CASP4 CAST CAV1 CAV2 CAVIN2 CBLN2 CCBE1 CCDC102B CCDC3 CCDC34 CCDC51 CCDC68 CCDC80 CCER2 CCK CCL14 CCL2 CCL20 CCL21 CCL26 CCL28 CCL3 CCL4 CCL5 CCM2L CCN1 CCN2 CCNA2 CCNB1 CCNB2 CCND1 CCNE2 CD14 CD163 CD24 CD244 CD300A CD34 CD36 CD37 CD44 CD48 CD53 CD55 CD68 CD69 CD7 CD74 CD82 CD83 CD86 CD9 CD93 CDC20 CDC25B CDC45 CDC6 CDCA2 CDCA3 CDCA4 CDCA5 CDCA8 CDH1 CDH11 CDH12 CDH19 CDH2 CDH3 CDH5 CDK1 CDKN1A CDKN1C CDKN2A CDKN2B CDKN2C CDKN2D CDKN3 CDT1 CEACAM6 CEBPD CELSR1 CENPA CENPE CENPF CENPH CENPK CENPM CENPN CENPU CENPW CEP152 CEP55 CEP72 CES1 CETP CFB CFD CFI CHCHD6 CHD7 CHGB CHI3L1 CHRNA3 CHST1 CHST11 CHST9 CIB2 CIP2A CKAP2 CKAP2L CKB CKM CKS1B CKS2 CLDN1 CLDN10 CLDN11 CLDN3 CLDN4 CLDN5 CLDN6 CLDN7 CLEC14A CLEC2B CLEC3A CLEC3B CLIC1 CLIC3 CLSPN CLU CMTM8 CNN1 CNTN2 CNTNAP2 COL15A1 COL17A1 COL18A1 COL20A1 COL21A1 COL26A1 COL4A1 COL4A2 COL4A3 COL4A4 COL4A5 COL5A3 COL7A1 COL8A1 COL8A2 COL9A1 COL9A3 COMT CORO1A COTL1 COX5B COXFA4L2 COXFA4L3 CP CPVL CRABP1 CRACDL CRACR2B CRB3 CREB5 CREM CRIM1 CRIP1 CRIP2 CRISPLD2 CRLF1 CRMP1 CRX CRYAB CRYBB2 CRYBG1 CRYGD CRYL1 CSF1R CSF2RA CSGALNACT1 CSRNP1 CSRP1 CSRP2 CST6 CTHRC1 CTSB CTSC CTSS CTSV CXADR CXCL1 CXCL11 CXCL12 CXCL14 CXCL16 CXCL17 CXCL2 CXCL3 CXCL8 CXCR4 CXXC5 CYB5A CYBB CYP1A1 CYP1A2 CYP1B1 CYP26A1 CYP26B1 CYP2W1 CYTH3 CYTH4 CYTIP CYTL1 DACH1 DAPL1 DBI DCAF12 DCDC1 DCT DCXR DDIT4 DDR1 DDT DEFB1 DEGS2 DEK DEPDC1 DEPP1 DES DGKB DHFR DHRS3 DHRS9 DIAPH3 DIPK2B DKK3 DLGAP5 DLK1 DLK2 DLL4 DLX1 DLX2 DLX3 DLX4 DMD DMKN DMRTA2 DMTN DNAJA4 DNAJB1 DNAJB11 DNAJB12 DNAJB13 DNAJB4 DNASE1L3 DOK2 DPT DPYSL3 DSC2 DSC3 DSG1 DSG2 DSG3 DSP DST DSTN DTL DTYMK DUSP1 DUSP11 DUSP12 DUSP14 DUSP2 DUSP23 DUSP5 DUSP6 DUT DYSF E2F1 EBF1 ECHDC2 ECM1 ECRG4 ECSCR ECT2 EDN2 EFCAB14 EFEMP1 EFHD1 EFHD2 EFNA1 EFNB2 EGFL6 EGFL7 EGFLAM EGFR EGR1 EGR3 EHF ELAVL3 ELAVL4 ELF3 ELK3 ELN ELP4 EMC9 EMCN EMP1 EMP2 EMX2 ENC1 ENG ENO1 ENPP2 ENTPD1 EPAS1 EPB42 EPCAM EPHA2 EPHB1 EPHB6 EPHX1 EPS8L1 EPS8L2 ERBB3 ERICH5 ESAM ESCO2 ETHE1 EVA1A EVPL EZH2 EZR F11R F3 FABP3 FABP5 FABP7 FAM110D FAM111B FAM13C FAM162A FAM181B FAM20A FAM241A FAM3D FAM43A FAT3 FBLN1 FBLN2 FBXO5 FCER1G FCGR1A FCGR2A FCGR3A FECH FEN1 FGD6 FGF18 FGF9 FGFBP1 FGFR2 FGFR3 FHL1 FHL2 FIGN FILIP1 FILIP1L FLNB FLRT3 FLT1 FLT4 FMN1 FMO1 FOLR2 FOS FOSB FOXC1 FOXC2 FOXD3 FOXF2 FOXL2 FOXM1 FPR1 FRAS1 FRMD4B FRZB FST FTH1 FUT3 FXYD1 FXYD3 G0S2 GABRB3 GABRP GADD45A GADD45B GADD45G GAL GALNT3 GAP43 GAPDH GAS2L3 GASK1B GATA2 GBP1 GBP2 GCHFR GDF10 GDF15 GEM GFRA1 GFRA2 GFRA3 GGH GGT5 GGT6 GIMAP1 GIMAP2 GIMAP4 GIMAP6 GIMAP7 GINS2 GIPC1 GJA4 GJB2 GJB3 GJB6 GLIPR1 GLRX GLRX5 GLUL GMDS GMFG GMNN GMPR GNA15 GNAO1 GNB3 GNG11 GNG4 GPC3 GPC4 GPM6B GPNMB GPR143 GPR146 GPR160 GPR17 GPR34 GPR65 GPR87 GPRC5A GPRC5C GRB7 GREM2 GRHL1 GRHL3 GRIA4 GRID2 GRP GSN GSTP1 GTPBP4 GTSE1 GUCY1A1 GUCY1A2 GYPA GYPB H1-2 H1-3 H1-5 H2AC25 H2AC6 H2AJ H2AX H2AZ1 H2AZ2 H3-3B H4C3 HAND2 HAPLN1 HAVCR2 HBA1 HBA2 HBB HBEGF HBG1 HBG2 HBM HBQ1 HBZ HCAR2 HCAR3 HCST HEBP2 HELLS HEMGN HERPUD1 HES1 HES2 HES4 HES5 HES6 HEY1 HHEX HIGD2A HINT1 HJURP HLA-A HLA-B HLA-C HLA-DMA HLA-DMB HLA-DPA1 HLA-DPB1 HLA-DQB1 HLA-DRA HLA-DRB1 HLA-E HLX HMBS HMGA1 HMGB2 HMGB3 HMGN2 HMGN3 HMMR HMOX1 HMX1 HOPX HPGD HPGDS HS3ST1 HS3ST6 HSBP1L1 HSD17B2 HSD17B6 HSP90AA1 HSPA1A HSPA1B HSPA2 HSPA5 HSPA6 HSPB1 HSPB2 HSPB6 HSPE1 HSPG2 HSPH1 ICAM1 ICAM2 ICAM4 ID1 ID3 ID4 IER2 IER3 IFITM1 IFT25 IGF1 IGFBP3 IGFBP4 IGFBP5 IGFBP6 IGFBP7 IGSF21 IL11RA IL18 IL1A IL1B IL1R1 IL1RN IL32 IL33 IL3RA INA INSC IQGAP2 IQGAP3 IRAG1 IRF1 IRF6 IRF8 ISG15 ISYNA1 ITGA1 ITGA11 ITGA2 ITGA6 ITGB2 ITGBL1 ITIH5 ITPR2 JAG2 JAM2 JPT1 JUN JUNB JUND JUP KANK3 KAZN KCNE4 KCNG1 KCNH2 KCNIP4 KCNJ13 KCNJ2 KCNJ8 KCNMB1 KCNS3 KHDRBS3 KIF11 KIF14 KIF15 KIF18A KIF20A KIF20B KIF21A KIF22 KIF23 KIF2C KIF4A KIF5C KIFC1 KIT KLC3 KLF10 KLF2 KLF4 KLF5 KLF6 KLHL14 KLRD1 KNL1 KNSTRN KPNA2 KREMEN2 KRT1 KRT12 KRT13 KRT14 KRT15 KRT16 KRT17 KRT18 KRT19 KRT23 KRT3 KRT4 KRT5 KRT7 KRT78 KRT8 KRT81 KRTCAP3 KTN1 L1CAM LAD1 LAMA3 LAMA4 LAMA5 LAMB3 LAMB4 LAMP5 LAPTM5 LAT2 LCN2 LCP1 LCP2 LEPR LGALS1 LGALS3 LGALS3BP LGALS7 LGALS7B LGALS9 LGI4 LHX2 LIFR LIPH LITAF LLGL2 LMNA LMNB2 LMO2 LMO4 LMOD1 LPCAT2 LRATD1 LRP1 LRRC32 LRRC39 LRRFIP1 LSP1 LSR LST1 LTBP2 LUZP2 LXN LY6D LY6E LY6H LY86 LY96 LYL1 LYN LYPD2 LYPD3 LYPD6B LYVE1 LYZ MAB21L1 MAB21L4 MACC1 MAD2L1 MADCAM1 MAF MAF1 MAFB MAFF MAGI3 MAL MAL2 MALL MAN1A1 MAP1B MAP3K8 MAPRE2 MAPT MARVELD3 MAT2A MATN4 MCAM MCM3 MCM5 MCM7 MCUB MECOM MEF2C MEIS1 MEIS2 MELK MET METRN METRNL MFAP5 MFNG MGARP MGP MGST1 MGST2 MIA MIB2 MIDN MIEN1 MIS18BP1 MISP MITF MKI67 MKNK2 MLANA MLPH MMP11 MMP15 MMRN1 MMRN2 MND1 MNDA MOXD1 MPEG1 MPP1 MPPED1 MPV17L MPZ MPZL2 MRC1 MRPL14 MRPL33 MRPS6 MS4A4A MS4A6A MS4A7 MSI1 MSLN MSR1 MT1X MT2A MUC1 MUC15 MUC16 MUC20 MUC4 MXD3 MYADM MYBL2 MYC MYCL MYCT1 MYH11 MYH14 MYH9 MYL11 MYL4 MYL9 MYLK MYO5C MYO6 MYOCD MYOT MZT1 NACA NACA2 NBEAL2 NBL1 NCAM1 NCAM2 NCAPD2 NCAPG NCCRP1 NCF1 NCF2 NCF4 NCKAP1L NCOA7 NDC80 NDFIP2 NDNF NDRG1 NDRG2 NEB NECTIN1 NECTIN4 NEDD9 NEFM NEK2 NELL2 NEURL1B NEUROD1 NEXN NFASC NFKBIA NFKBID NGFR NHERF1 NHERF2 NHSL3 NKAIN4 NLRP3 NMU NNAT NOG NOL3 NOS3 NOSTRIN NOTCH1 NOTCH3 NOTCH4 NOVA1 NOVA2 NPNT NPR1 NPR3 NPW NPY NPY1R NQO1 NR2F1 NR2F2 NR4A1 NR4A2 NR4A3 NRL NRN1 NRP2 NRXN1 NSG1 NTN4 NTRK2 NTS NUF2 NUP93 NUSAP1 OCIAD2 OCLN ODC1 OLFM1 OLFM2 OLFML2A OLFML2B OLR1 OMD ORC6 OSR2 OTUD1 OTX1 OTX2 P3H2 PAFAH1B3 PALMD PAMR1 PARM1 PARVG PAWR PAX3 PAX6 PBK PCBP2 PCBP4 PCDH12 PCDH17 PCDH7 PCDHGA12 PCLAF PCNA PCP4 PCSK1N PCSK2 PDCD4 PDE2A PDGFA PDGFB PDLIM1 PDLIM3 PDLIM4 PDLIM7 PDPN PECAM1 PENK PERP PFDN5 PGF PGM2L1 PHACTR2 PHLDA1 PHLDA2 PHLDA3 PHOSPHO1 PHYHIPL PI16 PIEZO2 PIGR PIM1 PIM3 PIMREG PIP5K1B PIR PITX1 PITX2 PKMYT1 PKP1 PKP3 PLAAT3 PLAAT4 PLAC8 PLAC9 PLAT PLAU PLAUR PLCB4 PLD4 PLEK PLEKHA4 PLEKHA5 PLK1 PLK2 PLLP PLN PLP1 PLP2 PLPP2 PLTP PLVAP PLXDC2 PLXNB1 PLXND1 PMAIP1 PMEL PMEPA1 PMP2 PNP PODXL POLR2A POLR2J3 PON2 POSTN POU6F2 PPDPF PPL PPP1R12B PPP1R13L PPP1R14A PPP1R14B PPP1R14C PPP1R15A PPP1R1B PRC1 PRCP PRDM1 PRDM6 PRIMA1 PRKCH PROCR PRPH PRR11 PRR15L PRRG4 PRSS12 PRSS22 PRSS8 PSAT1 PSCA PSMB8 PSMB9 PSME1 PSRC1 PTGDS PTGER2 PTGER4 PTGES PTGS2 PTMA PTN PTPN13 PTPN2 PTPRB PTPRC PTPRF PTPRZ1 PTTG1 PTX3 PWWP2B PYGL RAB11FIP1 RAB13 RAB25 RAB38 RAC2 RACGAP1 RAD51AP1 RAMP2 RAMP3 RAP2B RAPGEF5 RARB RARRES1 RARRES2 RASGEF1B RASGEF1C RASGRP3 RASL11A RASL11B RASSF4 RASSF7 RAX RBIS RBM38 RBM47 RBP1 RBP4 RBP7 RBPMS RBPMS2 RCVRN RDH10 REL RELN RERG RETN RETREG1 RGCC RGMA RGS16 RGS2 RGS20 RGS21 RGS22 RGS5 RHAG RHOB RHOV RIC3 RIPK4 RMI2 RNASE1 RNASE11 RNASE6 RNF115 RNF17 ROBO4 RORB RPL11 RPL12 RPL18 RPL26 RPL29 RPL30 RPL34 RPL36AL RPL5 RPL7A RPL8 RPS12 RPS13 RPS19 RPS23 RPS27A RPS3 RPS4X RPS7 RPSA RPSA2 RRAD RRM1 RRM2 RSL1D1 RSPO2 RSPO4 RTN1 RUNDC3A RXRG S100A1 S100A10 S100A11 S100A14 S100A16 S100A2 S100A4 S100A6 S100A8 S100A9 S100B S100P S1PR1 SACK1A SACK1D SAMD11 SAMHD1 SAMSN1 SAPCD2 SAT1 SBSPON SCARA3 SCARA5 SCARF1 SCCPDH SCEL SCG3 SCG5 SCGB2A1 SCGB3A1 SCN7A SCRG1 SDC1 SDC4 SELE SELENOK SELENOP SEMA3B SEMA3C SEMA3D SEMA3E SEMA3G SERPINA1 SERPINB1 SERPINB11 SERPINB2 SERPINB5 SERPINE2 SERPINI1 SERTAD1 SFN SFRP1 SFRP2 SFRP4 SGCG SGO1 SGO2 SH2D3C SH3BP4 SH3YL1 SHANK3 SHCBP1 SHE SHISA9 SINHCAF SIX3 SLC11A2 SLC12A2 SLC15A3 SLC18A2 SLC20A1 SLC24A5 SLC25A37 SLC25A39 SLC25A4 SLC25A41 SLC25A42 SLC25A5 SLC25A51 SLC25A52 SLC25A53 SLC29A1 SLC2A1 SLC2A11 SLC2A12 SLC2A3 SLC34A2 SLC35F1 SLC38A1 SLC38A11 SLC38A2 SLC40A1 SLC43A2 SLC44A1 SLC44A4 SLC45A2 SLC4A1 SLC5A3 SLC6A15 SLC7A5 SLC7A8 SLC8A1 SLCO2B1 SLCO3A1 SLITRK2 SLITRK6 SLMAP SLPI SMAGP SMC2 SMC4 SMDT1 SMIM22 SMIM5 SMOC1 SNCA SNCG SOCS1 SOCS2 SOCS3 SOD3 SORBS1 SORBS2 SORCS1 SOSTDC1 SOX10 SOX15 SOX17 SOX18 SOX2 SOX21 SOX4 SOX6 SOX7 SOX8 SPARCL1 SPC24 SPC25 SPDL1 SPI1 SPINT1 SPINT2 SPNS2 SPOCK1 SPON2 SPP1 SPRR1B SPRR3 SPRY1 SQSTM1 SRGN ST14 ST3GAL4 ST3GAL6 ST6GALNAC1 STAB1 STAP2 STARD10 STARD13 STC1 STEAP4 STK32A STMN1 STMN2 STMN4 STOM STON2 STOX2 STRADB STXBP2 STXBP6 SULF1 SULT1C4 SULT1E1 SULT2B1 SUN2 SVBP SVIP SYNE2 SYNGR2 SYNPO2 SYP SYT1 SYT4 SYT8 SYTL1 SYTL2 TAC1 TACC2 TACC3 TACSTD2 TAGLN TAGLN2 TAGLN3 TBX1 TC2N TCF19 TCIM TECR TEK TES TESC TFAP2A TFAP2B TFAP2C TFF3 TFPI TFPI2 TGFB2 TGFBR2 TGFBR3 TGIF1 TGM2 THBD THBS4 THEMIS2 THRB THSD1 THSD4 THSD7A TIE1 TIMP3 TINAGL1 TINCR TJP3 TK1 TKT TKTL1 TLCD3B TLE4 TM4SF1 TM4SF18 TMC4 TMC5 TMCC2 TMEM100 TMEM123 TMEM176A TMEM176B TMEM184A TMEM255B TMEM256 TMEM40 TMEM54 TMEM59L TMEM88 TMEM98 TMIGD3 TMOD1 TMPRSS4 TMSB15A TMSB4X TNC TNFAIP3 TNFAIP6 TNFRSF12A TNFRSF14 TNFRSF1B TNFSF10 TNFSF9 TNMD TNNC1 TNNI1 TNNI2 TNNT1 TNNT3 TNXB TOB1 TOMT TOP2A TOX3 TP63 TP73 TPD52 TPD52L1 TPH1 TPM1 TPM2 TPPP3 TPX2 TRAF4 TREM2 TRIM16 TRIM29 TRIM36 TRIM58 TRIP13 TROAP TRPM1 TRPM3 TSHZ2 TSPAN1 TSPAN10 TSPAN12 TSPAN13 TSPAN18 TSPAN2 TSPAN6 TSTD1 TTC9 TTK TTLL7 TTR TTYH1 TUBA1A TUBA1B TUBA1C TUBA4A TUBB TUBB1 TUBB2A TUBB2B TUBB3 TUBB4B TUBB6 TXNIP TYMP TYMS TYR TYROBP TYRP1 UACA UBE2C UBE2S UBE2T UCHL1 UCP2 UHRF1 UPK1B UPK2 UPP1 UQCRH USHBP1 VAMP5 VAMP8 VEGFD VGLL1 VIT VSIG2 VSIG4 VSIR VSNL1 VTCN1 VWA1 VWF WAS WDR76 WEE1 WFDC2 WFS1 WIF1 WNK2 WNT10A WNT16 WNT2B WNT3 WNT4 WNT6 WNT7B XBP1 XKR4 YBX3 ZC3H12A ZDHHC14 ZEB2 ZFAND2A ZFP36 ZFP36L1 ZFP36L2 ZNF331 ZNF385D ZNF503 ZNF536 ZNF750 ZWINT
